Paper: PMC12375944
Gene lists read by software from the paper's tables and supplementary files (Rummagene). Names were converted to human gene symbols, whatever the organism studied; row order is not kept.

Column: LIV-45-0-s001.docx-1-Gene
Genes (5): ATP8B1, CD36, HPRT1, LDLR, PDE4D
